Paper: PMC11176638
Gene lists read by software from the paper's tables and supplementary files (Rummagene). Names were converted to human gene symbols, whatever the organism studied; row order is not kept.

Column: main.nxml-Table_1-Gene
Genes (7): LBP, APOA2, SERPINA1, CFHR1, FGA, FCN3, HABP2

Column: mmc1.pdf-1-Gene
Genes (7): MASP1, PON3, FCN3, F5, GGH, PGLYRP2, CP

Column: mmc1.pdf-3-MASP2
Genes (15): AFM, AGT, PRG4, PROZ, TGFBI, FBLN1, COL6A3, CFH, SERPINF1, ATRN, CST3, CRTAC1, ACTB, COL1A1, PROC
